Paper: PMC2866200
Gene lists read by software from the paper's tables and supplementary files (Rummagene). Names were converted to human gene symbols, whatever the organism studied; row order is not kept.

Column: v1.xml-Table_1-Gene; v1.xml-Table_3-Gene
Genes (6): CSRP3 LDB3 MYH7 SCN5A TCAP TNNT2
